Paper: PMC8503670
Source: Rummagene, which extracts columns of genes from supplementary tables. Genes are given as human symbols even where the study used another organism, and not in the table's order.

Column: main.nxml--Target_gene
Caption: no ISGs were found in the downregulated DEPs in PK-15 (Table 4) and IBRS-2 (**Table 5**)  Top 25 downregulated proteins induced by SVV infection in IBRS-2 cellsC11orf83CST3COPB1CASC4HS6ST3IGFBP2NOL8ATP1A2APLP2ADCK2B2MMORF4VTNOGDHLAKAP8HIST2H2ABCHCHD2RPLP1 isoformPPP2R5CFAM162ANUP85PPP1R15BUSMG5OXA1LPRSS23
Genes (8): OAS2, IFIH1, IFIT1, RIGI, GAPDH, MX1, ISG15, IFI44L

Column: main.nxml--Protein
Genes (23): IGFBP2, AKAP8, OXA1L, NUP85, ATP1A2, B2M, COPB1, VTN, HS6ST3, UQCC3, CST3, CHCHD2, GOLM2, PRSS23, NOL8, PPP2R5C, OGDHL, ADCK2, ATP5MK, FAM162A, APLP2, PPP1R15B, H2AC21
